Paper: PMC7968886
Source: Rummagene, which extracts columns of genes from supplementary tables. Genes are given as human symbols even where the study used another organism, and not in the table's order.

Column: CAC2-41-258-s002.docx-1-Gene
Caption: GV298 (Genechem). The sequences of shRNAs for ISL1 and GLUT4 knockdown are listed in **Supplementary Table S1**  Supporting Information  Click here for additional data file
Genes (9): ALDOA IGFBP3 ISL1 LDHA PDK1 PFKFB3 PKM SLC2A1 SLC2A4

Column: CAC2-41-258-s002.docx-2-Antibody
Caption: GV298 (Genechem). The sequences of shRNAs for ISL1 and GLUT4 knockdown are listed in **Supplementary Table S1**  Supporting Information  Click here for additional data file
Genes (7): CCND1 CCND3 CDK4 CDK6 IFI27 ISL1 SLC2A4
